Paper: PMC12125441
Gene lists read by software from the paper's tables and supplementary files (Rummagene). Names were converted to human gene symbols, whatever the organism studied; row order is not kept.

Column: 12672_2025_2702_MOESM3_ESM.csv--Gene
Genes (19): ABCB1 ABCC9 BARD1 BIRC5 CD24 CP CXCL13 CYP11A1 DOK7 DUSP1 EPCAM ERBB2 FGFR3 FZD5 GPBAR1 KRT14 PIGR POSTN RPL26L1

Column: 12672_2025_2702_MOESM4_ESM.csv--Gene_symble
Genes (118): ABCB1 ABCB11 ABCB5 ABCC9 ADAM10 ADCYAP1 ADH1A ADRA1B ALDH9A1 ANAPC1 AP2S1 ARF6 BARD1 BDKRB2 BID BIRC5 BLZF1 CACNB2 CASC3 CASP7 CCKBR CD24 CD47 CD82 CDC23 CDC42 CHEK2 CP CSTB CTSB CUL4A CXCL13 CYC1 CYP11A1 CYP19A1 DCT DICER1 DMRT1 DOK1 DOK7 DTX3L DUSP1 EEF1A1 ELK1 ENPP1 EPCAM ERBB2 FAM162A FGF9 FGFR2 FGFR3 FIBP FRS2 FTH1 FTL FZD5 GATA4 GPBAR1 GSTP1 GTF2I HDC HEXA HLA-DQA1 HOXC6 HRNR HTR7 IGF1R IL1RAP ITGB1 ITGB7 IVL KISS1R KRT14 LDHA MEF2A MRPL15 MRPL21 MRPL4 MRPS30 MTDH NANOG NEUROD1 NOC2L PIGR PIK3R5 PKN2 PLCB4 POLR2K POSTN POU4F1 PRPF3 PSMC5 PSMD2 RAB13 RANBP1 RBM10 RHO RIPK1 RPL26L1 RPL28 RPS10 S1PR2 SDHA SF3A2 SF3B4 SFN SNRPA1 TAC1 TGFBR1 TLR5 TPP2 TRIOBP TRPC5 TSC2 TSG101 TYR UCHL1 USF1

Column: 12672_2025_2702_MOESM4_ESM.csv--Ensemble
Genes (120): ABCB1 ABCB11 ABCB5 ABCC9 ADAM10 ADCYAP1 ADH1A ADRA1B ALDH9A1 ANAPC1 AP2S1 ARF6 BARD1 BDKRB2 BID BIRC5 BLZF1 CACNB2 CASC3 CASP7 CCKBR CD24 CD47 CD82 CDC23 CDC42 CHEK2 CP CSTB CTSB CUL4A CXCL13 CYC1 CYP11A1 CYP19A1 DCT DICER1 DMRT1 DOK1 DOK7 DTX3L DUSP1 EDIL3 EEF1A1 ELK1 ENPP1 EPCAM ERBB2 FAM162A FGF9 FGFR2 FGFR3 FIBP FRS2 FTH1 FTL FZD5 GATA4 GPBAR1 GSTP1 GTF2I HDC HEXA HLA-DQA1 HOXC6 HRNR HTR7 IGF1R IL1RAP ITGB1 ITGB7 IVL KISS1R KRT14 LDHA MEF2A MRPL15 MRPL21 MRPL4 MRPS30 MTDH NANOG NEUROD1 NOC2L PIGR PIK3R5 PKN2 PLAU PLCB4 POLR2K POSTN POU4F1 PRPF3 PSMC5 PSMD2 RAB13 RANBP1 RBM10 RHO RIPK1 RPL26L1 RPL28 RPS10 S1PR2 SDHA SF3A2 SF3B4 SFN SNRPA1 TAC1 TGFBR1 TLR5 TPP2 TRIOBP TRPC5 TSC2 TSG101 TYR UCHL1 USF1
